Paper: PMC2730186
Source: Rummagene, which extracts columns of genes from supplementary tables. Genes are given as human symbols even where the study used another organism, and not in the table's order.

Column: v1.xml-Table_1-Unnamed_0
Genes (15): CCR7, CD2, CD226, CD7, CXCR1, FCGR3B, ICAM1, ITGB2, KIT, KLRC1, KLRC2, KLRD1, KLRK1, NCR3, SELL
